Paper: PMC11067278
Gene lists read by software from the paper's tables and supplementary files (Rummagene). Names were converted to human gene symbols, whatever the organism studied; row order is not kept.

Column: 12943_2024_Article_2005.nxml-Table_1-Drugs
Genes (20): PAN2, USP1, USP12, USP13, USP14, USP15, USP22, USP27X, USP29, USP3, USP32, USP33, USP34, USP35, USP36, USP38, USP45, USP47, USP6, USP7

Column: 12943_2024_Article_2005.nxml-Table_1-USPs
Genes (9): USP13, USP15, USP22, USP27X, USP35, USP45, USP6NL, USP7, USP8

Column: 12943_2024_Article_2005.nxml-Table_1-Cancer_types
Genes (25): ALKBH5, AR, ATG5, BARD1, BCL6, BCR, BIRC3, CAV1, CCDC6, DUSP1, FBP1, GLS, HDAC3, HMGB1, HYCC1, MAST1, PALB2, PCNA, SAMHD1, SIRT1, SIX1, SMAD2, SOX2, TWIST1, YBX1

Column: 12943_2024_Article_2005.nxml-Table_2-USPs
Genes (12): USP12, USP14, USP15, USP18, USP20, USP22, USP35, USP48, USP5, USP51, USP7, USP8

Column: 12943_2024_Article_2005.nxml-Table_2-Substrates_or_target_proteins
Genes (6): CD274, GSDME, IDO1, PPM1B, STAT1, TET2

Column: 12943_2024_Article_2005.nxml-Table_3-USPs
Genes (12): USP1, USP13, USP14, USP24, USP28, USP3, USP38, USP39, USP44, USP51, USP7, USP9X

Column: 12943_2024_Article_2005.nxml-Table_3-Substrate_proteins
Genes (8): CHEK1, CHEK2, DGCR8, HDAC1, KDM4C, PHF8, PTEN, TP53
